Paper: PMC3098807
Source: Rummagene, which extracts columns of genes from supplementary tables. Genes are given as human symbols even where the study used another organism, and not in the table's order.

Column: 1743-422X-8-204.nxml--Gene_Card
Caption: The PDB structure was developed by using Ab-initio protein structure predictor server I- TASSER[**3**]  Interacting enzymes predicted by ScansitePRKCACSNK1G2SRCPRKACGAKT1
Genes (5): AKT1 CSNK1G2 PRKACG PRKCA SRC
